Paper: PMC9842760 (part 2 of 2)
Gene lists read by software from the paper's tables and supplementary files (Rummagene). Names were converted to human gene symbols, whatever the organism studied; row order is not kept.

Column: 41467_2022_35348_MOESM4_ESM.xlsx-Fig_4f-Unnamed_1
Genes (584): AANAT, ABCC1, ABHD16A, ACOD1, ACSM5, ADAM19, ADAMTS14, ADAMTSL4, ADARB1, ADGRE1, ADGRG5, ADM5, AGBL2, ALDH1A1, ALOX5, ALPK1, ANKIB1, ANKRD22, ANXA10, ANXA2R, AP5B1, APLP1, APOBEC3A, APOBEC3H, ARHGAP22, ARHGAP23, ARHGAP31, ARHGEF40, ARID5A, ARL4C, ARL5B, ARMC5, ARMCX1, ART3, ASB2, ASPHD2, ATF5, ATP5ME, ATXN7, AVEN, B3GNT9, BCAR1, BCL2A1, BCL2L14, BCL6, BCL9L, BIRC3, BLNK, BMP6, BMPER, BOC, BTC, BTG2, C11orf96, C17orf67, C2, C21orf91, CA11, CA13, CACNA1A, CACNA1I, CALD1, CALHM6, CASK, CASP5, CBLN3, CBR3, CBX6, CCDC181, CCDC71L, CCDC86, CCDC88C, CCL13, CCL2, CCL3, CCL3L1, CCL3L3, CCL4, CCL4L1, CCL4L2, CCL7, CCL8, CCM2L, CCNL1, CCR4, CCR7, CD34, CD40, CD48, CD5L, CD7, CD80, CDC26, CDC42EP3, CDHR3, CDK11A, CDK17, CDKL1, CEACAM1, CEBPB, CEBPD, CEMIP2, CETP, CFB, CFLAR, CGAS, CHCHD7, CHRNB1, CHRNB2, CHST11, CHSY1, CILP2, CISH, CKAP4, CLDN23, CLEC4D, CLEC4F, CLIC5, CMKLR1, CNTNAP1, COLGALT2, CPEB3, CPT1B, CREM, CRIM1, CRIP2, CRISPLD2, CSF1R, CSF2RB, CSRP2, CXCL1, CXCL10, CXCL12, CXCL13, CXCL16, CXCL8, CXCL9, CXCR6, CXorf38, CYP1B1, CYP2J2, CYSLTR2, CYTIP, DAPP1, DBF4B, DCUN1D3, DDR2, DIPK1A, DISP2, DOCK4, DOP1A, DPYS, DRAM1, DUSP16, DUSP5, DUSP6, DUSP8, EBI3, EGR2, EGR3, EHD1, EIF4A1, ELOVL7, EMP1, ENTPD5, EPB41L3, EPB41L5, ERICH3, FAM167A, FAM234B, FAM241A, FAM3B, FAM47E, FAM8A1, FAM90A1, FBN1, FCAR, FCRL6, FEZ1, FFAR2, FGL2, FLOT1, FLT1, FNDC11, FOXC1, FOXD4L1, FPR1, FPR2, FST, FTH1, FXYD6, FYTTD1, FZD1, GALNT4, GATA6, GCA, GCNT4, GGT5, GIMAP8, GJD3, GLRX, GPR141, GPR68, GPR85, GPS2, GPX3, GRAMD1B, GRIN3A, GRWD1, GSAP, GSR, GTF2F1, H2BC18, H2BC21, H3C10, HBEGF, HCAR2, HELB, HEPH, HERPUD2, HES1, HIF1A, HINT3, HIP1, HIVEP1, HIVEP3, HLA-DRA, HNRNPLL, HOMER1, HR, HRH1, HSD11B1, HSD17B14, HSPA6, ICAM1, ICAM2, IER3, IFI30, IFIT1B, IGSF6, IKZF2, IL10, IL12RB2, IL18R1, IL18RAP, IL1B, IL1R1, IL27, IL4R, IL6, IL7R, IQSEC2, IRAK2, IRF1, IRF4, IRF6, ITGA10, JAG1, JAKMIP3, KCND1, KCNH4, KCNIP2, KCNJ2, KDM6A, KDM7A, KIAA0040, KIF19, KITLG, KLK10, KRTCAP3, LACC1, LARGE1, LIF, LILRA5, LILRA6, LILRB2, LIMD2, LRATD2, LRP12, LRRIQ4, LRRN2, LTA, LTB, LYN, LYPD5, MAD2L2, MAFF, MAFK, MAK, MAML2, MANEAL, MAP3K9, MARCKS, MAZ, MCL1, MCTP1, MEF2A, METRNL, METTL1, MGAT2, MGLL, MIDN, MIIP, MLLT6, MMP1, MMP13, MMP25, MSC, MSX1, MT-ATP8, MT1X, MTF1, MTMR1, MUSTN1, MYBPC3, MYH7, MYH7B, MYO10, MYO1G, MYO7B, NABP1, NECTIN2, NECTIN3, NEGR1, NEU4, NFE2L3, NFIL3, NFKB1, NFKB2, NFKBIA, NFKBIE, NFKBIZ, NINJ1, NKX3-2, NLGN4Y, NPC1, NR4A3, NRG1, NRIP1, NSMAF, NT5E, NTN3, NUP210L, OLIG1, OLIG2, OMD, OSGIN1, OSM, OSMR, OTOF, PABPC3, PANX2, PCDH17, PCDH20, PCDH7, PCDHAC2, PCDHB10, PCDHB11, PCDHB16, PCDHB7, PDCD1, PDCD1LG2, PELI1, PIM1, PIR, PKD1L1, PLA2G4C, PLAAT4, PLAT, PLEKHG6, PLK2, PLSCR4, PNPLA1, POLR3D, POU2F2, POU3F2, PPA1, PPAN, PPP1R15A, PRDM1, PRELID1, PROZ, PRPF3, PRR16, PRR22, PRR7, PRRT2, PRSS23, PSMA2, PSMA6, PTX3, PXDC1, PXT1, PYHIN1, QPCT, RAB43, RAB5IF, RAPGEF3, RASGEF1B, RBBP6, RBMS1, RBP5, RBPMS, RDH14, RERE, RFPL2, RGL1, RGS1, RGS2, RHOH, RIN2, RIPK1, RIPOR2, RNASE2, RNASEH1, RND3, RNF19B, RNF217, ROBO1, RPL23A, RPL30, RSPO2, RSPO3, RTEL1, RTL5, RUNX1T1, RUNX3, S100A1, S1PR2, SAA1, SAMD11, SAMSN1, SBK1, SBNO2, SCN11A, SCO2, SCUBE2, SEC16B, SELL, SEMA3D, SEMA4D, SEMA6A, SFT2D2, SGK1, SH2D2A, SH2D4B, SH3BP2, SHISAL1, SHOX2, SHROOM3, SIDT2, SIGLEC12, SIGLEC14, SIK1, SIRPA, SLAMF7, SLAMF8, SLC16A9, SLC22A4, SLC2A3, SLC2A6, SLC30A4, SLC31A2, SLC35G6, SLC41A2, SLC43A2, SLC51A, SLC52A1, SLC6A6, SLC9C2, SLFN12L, SLFN5, SMAD3, SMAD7, SMG7, SNX20, SOCS1, SOCS3, SOD2, SPATA31G1, SPSB4, SPTA1, SQSTM1, SRC, SRPK3, SRXN1, ST3GAL2, ST3GAL5, STARD5, STAT3, STEAP4, STIMATE, STK17A, STK40, STX11, SYNPO, TAFA2, TAGLN, TAL1, TARM1, TASOR2, TBC1D17, TBX20, TBX3, TCF7L1, TDO2, TEKT2, TEKTIP1, TENM3, TENT4A, TENT5C, TFAP2C, TGFB1, TGFB3, TGM1, TIPARP, TJP2, TLK2, TLNRD1, TLR8, TMEM150B, TMEM158, TMEM171, TMEM176A, TMEM217, TMEM255A, TMPRSS13, TMTC1, TNFAIP2, TNFAIP6, TNFRSF11A, TNFRSF18, TNFRSF1A, TNIP1, TNIP3, TRADD, TRAF3IP2, TRAFD1, TREX1, TRIB2, TRIM31, TRIM46, TRIP4, TRPA1, TRPM6, TSTD1, TTC21A, TTC38, TTC9, TXNDC5, UBE2S, UNKL, UPP1, USP42, VCAM1, VEGFC, VILL, VPS9D1, VWA3B, WDR86, WNK4, WSB1, WTIP, XIRP1, YEATS2, YRDC, ZAR1, ZBED1, ZBP1, ZBTB42, ZC3H12A, ZC3H4, ZC3HAV1, ZCCHC14, ZCCHC3, ZFHX4, ZMIZ2, ZMYND15, ZNF267, ZNF366, ZNF469, ZNF860, ZRSR2, ZSWIM6

Column: 41467_2022_35348_MOESM4_ESM.xlsx-Fig_4f-Unnamed_2
Genes (258): ACOD1, ADAM19, ADARB1, ADGRE1, ADGRG5, ALOX5, ALPK1, ANKIB1, ANKRD22, ANXA2R, APOBEC3A, APOBEC3H, ARHGAP23, ARID5A, ARL5B, ARMCX1, ASPHD2, ATF5, ATXN7, BCL2A1, BCL2L14, BCL6, BIRC3, BLNK, BTC, C17orf67, C2, C21orf91, CACNA1A, CACNA1I, CALHM6, CASP5, CBR3, CCL13, CCL2, CCL3L1, CCL4L2, CCL7, CCL8, CCNL1, CCR7, CD34, CD40, CD5L, CD7, CD80, CDK17, CEACAM1, CEBPD, CFB, CFLAR, CGAS, CHRNB1, CHSY1, CISH, CKAP4, CLDN23, CMKLR1, CPEB3, CREM, CRIM1, CSF2RB, CSRP2, CXCL10, CXCL12, CXCL13, CXCL16, CXCL8, CXCL9, CXorf38, CYP1B1, CYP2J2, DAPP1, DBF4B, DOP1A, DRAM1, DUSP5, DUSP6, ELOVL7, EMP1, EPB41L5, ERICH3, FAM241A, FAM3B, FFAR2, FGL2, FOXC1, FPR2, FST, FXYD6, FYTTD1, GATA6, GCA, GIMAP8, GJD3, GLRX, GPR141, GRIN3A, H2BC21, HCAR2, HELB, HEPH, HINT3, HLA-DRA, HOMER1, HRH1, ICAM1, ICAM2, IER3, IFI30, IFIT1B, IL12RB2, IL27, IL6, IRF1, IRF4, JAG1, KCNJ2, KDM6A, KIAA0040, KIF19, KITLG, LACC1, LILRA5, LILRA6, LILRB2, LRATD2, LTA, LYN, LYPD5, MAFF, MAK, MAP3K9, MARCKS, MCL1, MEF2A, METTL1, MGLL, MLLT6, MMP1, MSC, MSX1, MT1X, MTMR1, MUSTN1, MYO10, MYO1G, NABP1, NECTIN2, NECTIN3, NFE2L3, NFKBIZ, NINJ1, NKX3-2, NPC1, NR4A3, NRIP1, NT5E, OLIG2, OSMR, OTOF, PABPC3, PCDH17, PDCD1, PDCD1LG2, PELI1, PLAAT4, PLEKHG6, PLSCR4, PPA1, PRR16, PSMA2, PSMA6, PXDC1, RAB43, RAPGEF3, RASGEF1B, RBBP6, RBMS1, RERE, RFPL2, RGL1, RGS1, RGS2, RHOH, RIN2, RIPK1, RIPOR2, RNASE2, RNF19B, RUNX3, SAA1, SAMSN1, SBK1, SBNO2, SCO2, SCUBE2, SELL, SEMA4D, SFT2D2, SHOX2, SIDT2, SIK1, SLAMF7, SLC30A4, SLC31A2, SLC41A2, SLC43A2, SLC6A6, SLFN12L, SLFN5, SMAD3, SOCS1, SOCS3, SOD2, SPTA1, ST3GAL2, ST3GAL5, STARD5, STAT3, STIMATE, STK17A, STX11, TDO2, TENT4A, TENT5C, TGM1, TIPARP, TJP2, TLK2, TLR8, TMEM171, TMEM217, TMEM255A, TMTC1, TNFAIP6, TNFRSF11A, TRADD, TRAFD1, TREX1, TRIB2, TRIM31, TRIP4, TTC21A, TTC38, UBE2S, USP42, VEGFC, VPS9D1, WSB1, YEATS2, ZBED1, ZBP1, ZC3HAV1, ZFHX4, ZMYND15, ZNF267, ZNF366

Column: 41467_2022_35348_MOESM4_ESM.xlsx-Fig_4f-Unnamed_3
Genes (326): AANAT, ABCC1, ABHD16A, ACSM5, ADAMTS14, ADAMTSL4, ADM5, AGBL2, ALDH1A1, ANXA10, AP5B1, APLP1, ARHGAP22, ARHGAP31, ARHGEF40, ARL4C, ARMC5, ART3, ASB2, ATP5ME, AVEN, B3GNT9, BCAR1, BCL9L, BMP6, BMPER, BOC, BTG2, C11orf96, CA11, CA13, CALD1, CASK, CBLN3, CBX6, CCDC181, CCDC71L, CCDC86, CCDC88C, CCL3, CCL3L3, CCL4, CCL4L1, CCM2L, CCR4, CD48, CDC26, CDC42EP3, CDHR3, CDK11A, CDKL1, CEBPB, CEMIP2, CETP, CHCHD7, CHRNB2, CHST11, CILP2, CLEC4D, CLEC4F, CLIC5, CNTNAP1, COLGALT2, CPT1B, CRIP2, CRISPLD2, CSF1R, CXCL1, CXCR6, CYSLTR2, CYTIP, DCUN1D3, DDR2, DIPK1A, DISP2, DOCK4, DPYS, DUSP16, DUSP8, EBI3, EGR2, EGR3, EHD1, EIF4A1, ENTPD5, EPB41L3, FAM167A, FAM234B, FAM47E, FAM8A1, FAM90A1, FBN1, FCAR, FCRL6, FEZ1, FLOT1, FLT1, FNDC11, FOXD4L1, FPR1, FTH1, FZD1, GALNT4, GCNT4, GGT5, GPR68, GPR85, GPS2, GPX3, GRAMD1B, GRWD1, GSAP, GSR, GTF2F1, H2BC18, H3C10, HBEGF, HERPUD2, HES1, HIF1A, HIP1, HIVEP1, HIVEP3, HNRNPLL, HR, HSD11B1, HSD17B14, HSPA6, IGSF6, IKZF2, IL10, IL18R1, IL18RAP, IL1B, IL1R1, IL4R, IL7R, IQSEC2, IRAK2, IRF6, ITGA10, JAKMIP3, KCND1, KCNH4, KCNIP2, KDM7A, KLK10, KRTCAP3, LARGE1, LIF, LIMD2, LRP12, LRRIQ4, LRRN2, LTB, MAD2L2, MAFK, MAML2, MANEAL, MAZ, MCTP1, METRNL, MGAT2, MIDN, MIIP, MMP13, MMP25, MT-ATP8, MTF1, MYBPC3, MYH7, MYH7B, MYO7B, NEGR1, NEU4, NFIL3, NFKB1, NFKB2, NFKBIA, NFKBIE, NLGN4Y, NRG1, NSMAF, NTN3, NUP210L, OLIG1, OMD, OSGIN1, OSM, PANX2, PCDH20, PCDH7, PCDHAC2, PCDHB10, PCDHB11, PCDHB16, PCDHB7, PIM1, PIR, PKD1L1, PLA2G4C, PLAT, PLK2, PNPLA1, POLR3D, POU2F2, POU3F2, PPAN, PPP1R15A, PRDM1, PRELID1, PROZ, PRPF3, PRR22, PRR7, PRRT2, PRSS23, PTX3, PXT1, PYHIN1, QPCT, RAB5IF, RBP5, RBPMS, RDH14, RNASEH1, RND3, RNF217, ROBO1, RPL23A, RPL30, RSPO2, RSPO3, RTEL1, RTL5, RUNX1T1, S100A1, S1PR2, SAMD11, SCN11A, SEC16B, SEMA3D, SEMA6A, SGK1, SH2D2A, SH2D4B, SH3BP2, SHISAL1, SHROOM3, SIGLEC12, SIGLEC14, SIRPA, SLAMF8, SLC16A9, SLC22A4, SLC2A3, SLC2A6, SLC35G6, SLC51A, SLC52A1, SLC9C2, SMAD7, SMG7, SNX20, SPATA31G1, SPSB4, SQSTM1, SRC, SRPK3, SRXN1, STEAP4, STK40, SYNPO, TAFA2, TAGLN, TAL1, TARM1, TASOR2, TBC1D17, TBX20, TBX3, TCF7L1, TEKT2, TEKTIP1, TENM3, TFAP2C, TGFB1, TGFB3, TLNRD1, TMEM150B, TMEM158, TMEM176A, TMPRSS13, TNFAIP2, TNFRSF18, TNFRSF1A, TNIP1, TNIP3, TRAF3IP2, TRIM46, TRPA1, TRPM6, TSTD1, TTC9, TXNDC5, UNKL, UPP1, VCAM1, VILL, VWA3B, WDR86, WNK4, WTIP, XIRP1, YRDC, ZAR1, ZBTB42, ZC3H12A, ZC3H4, ZCCHC14, ZCCHC3, ZMIZ2, ZNF469, ZNF860, ZRSR2, ZSWIM6

Column: 41467_2022_35348_MOESM4_ESM.xlsx-Fig_6a_top-Unnamed_0
Genes (453): AANAT, ABCC6, ABTB2, ADAM28, ADAMTS9, ADAMTSL4, ADCY7, ADGRB1, ADGRE1, ADPRH, ADRB2, AGBL2, AIM2, AKAP13, ALOX5, AMOTL2, ANXA4, AP1S2, AP5B1, APOBEC3B, APOBEC3F, APOBR, APOL1, APOL2, APOL3, APOL6, ARHGAP26, ARHGEF10L, ARID5A, ARL5B, ARMCX1, ARSD, ASPHD2, ATF3, ATF5, ATP8B1, BARX1, BATF2, BCAR1, BCL2L14, BCL3, BCL6, BIN1, BIRC3, BLOC1S3, BLZF1, BTG2, C17orf67, C21orf91, C3, C3AR1, CA13, CACNA1A, CACNA1I, CADPS2, CARD11, CASK, CASP1, CASP10, CBLN3, CCNJ, CCNL1, CCR1, CD274, CD276, CD34, CD40, CD7, CD82, CD83, CDH15, CDKL1, CDKN1A, CEBPB, CERS6, CETP, CFLAR, CFP, CHRFAM7A, CHRNA7, CHSY1, CIITA, CIMAP1B, CKAP4, CLDN23, CLIC2, CLIC5, CMPK2, CNTNAP1, COL4A2, CPQ, CREM, CSRNP1, CST7, CTSF, CTSH, CTSL, CXCL1, CXCL10, CXCL11, CXCL16, CXCL8, CYLD, DAB2IP, DAPP1, DCBLD1, DCUN1D3, DDX60L, DEDD, DENND5A, DHRS12, DHX58, DISP2, DOP1A, DRAM1, DTX3L, DUSP5, DUSP8, DYNLT1, EBI3, EGFL7, EHD1, ENDOD1, EPS8L1, EPSTI1, ERICH3, ETV7, EXOC3L1, EXOC3L4, EXT1, F11R, F3, FAM53A, FAS, FBXO6, FCGR2A, FGD2, FGFR1, FLT3LG, FMNL1, FPR1, FPR2, FST, GAA, GAB3, GABRE, GBP1, GBP2, GBP3, GBP4, GBP5, GCH1, GCNT1, GIMAP2, GLIPR2, GPR158, GPR161, GRINA, GSAP, GSN, H2AC6, H2BC12, H2BC5, HAPLN3, HDAC6, HELB, HELZ2, HERC6, HES4, HEXD, HIVEP1, HK1, HLA-B, HLA-C, HLA-E, HMOX1, HRH1, HSD11B1, HSD17B14, HSD3B7, HSF4, ICAM1, ICAM2, IFI30, IFIH1, IFIT1, IFIT2, IFIT3, IFIT5, IFNGR2, IKBKE, IL15, IL15RA, IL17RA, IL1B, IL1R1, IL1RN, IL27RA, IL32, IL4I1, IL4R, IL6, IL7R, INPP4B, IRAK2, IRF1, IRF2, IRF5, IRF7, ISG20, JUNB, KALRN, KDM6A, KDM7A, KIFC2, LACC1, LACTB, LAMP3, LIMD2, LIMK2, LPAR2, LRG1, LTB, LTBP3, LYN, LYNX1, LYRM1, MAFF, MAML2, MAN2B1, MEIS3, METRNL, MLLT6, MOB3C, MROH1, MVP, MX2, MYD88, MYO7B, N4BP1, NAMPT, NAV3, NCAM2, NCF2, NCOA2, NCOA3, NCOA7, NDST2, NECTIN1, NECTIN2, NEU1, NFE2L3, NFKB1, NFKB2, NFKBIA, NFKBIE, NFKBIZ, NKAIN1, NKX3-2, NLRC5, NOTCH1, NOTCH2, NPC1, NPDC1, NT5C3A, NTNG2, OAS3, OASL, OLFML3, OPTN, OSGIN1, OSMR, PABIR3, PANX1, PARP12, PARP14, PATL2, PAX5, PCDH17, PCDHB10, PDCD1LG2, PELI1, PIK3AP1, PIK3R3, PLA2G4C, PLAAT4, PLAT, PLEKHA4, PLEKHH1, PLEKHO1, PLEKHO2, PLK2, PLXNA3, POU2F2, POU3F2, PPM1K, PPM1N, PPP1R13B, PPP1R15A, PRELID1, PRRC2C, PRRT2, PSEN2, PSMB8, PTGIR, PTX3, RAB24, RAB39A, RAB43, RAB4B, RAB8B, RABGAP1L, RASGRP3, RBM43, RBM47, RDH14, RELB, RGL3, RHBDF2, RIGI, RIPK1, RND3, RNF19B, RNF213, RSAD2, RSPO3, RTN2, RTP4, RUBCN, S1PR2, SAMD4A, SAMD9L, SAT1, SBNO2, SCO2, SCUBE1, SCYL3, SDC4, SDCBP, SECTM1, SEMA4B, SERPINA1, SERPING1, SEZ6L2, SGK1, SHFL, SIDT2, SIRPA, SIX1, SLC15A3, SLC22A31, SLC25A28, SLC29A4, SLC2A6, SLC37A1, SLC41A2, SLC43A2, SLC6A6, SLC9C2, SLCO3A1, SLFN5, SMAD3, SMPD3, SMTNL1, SNAI1, SOCS1, SOD2, SPOCD1, SPTBN5, SRGN, ST3GAL2, STARD5, STAT1, STAT3, STIMATE, STX11, SUSD6, SYTL3, TAGLN, TANK, TAP1, TAP2, TAPBP, TBX1, TCN2, TENT5A, TEP1, TESK2, TGFBI, TGM1, THEMIS2, TICAM1, TJP2, TLDC2, TLE3, TLNRD1, TMEM106A, TMEM171, TMEM217, TMEM229B, TMSB15B, TNFAIP2, TNFAIP3, TNFRSF14, TNFRSF9, TNFSF10, TNFSF13B, TNFSF15, TNIP1, TNIP3, TNK2, TOR1AIP1, TOR1B, TP53I11, TRADD, TRAF1, TRAF3IP2, TRAFD1, TRANK1, TRAPPC6A, TRIM21, TRIM26, TRIM31, TRIM56, TSTD1, TTC21A, TUBB2A, USF1, UXS1, VEGFC, VPS9D1, VSIG10L, WARS1, WSB1, XRN1, ZBED1, ZBP1, ZBTB32, ZBTB42, ZC3H12A, ZC3HAV1, ZCCHC2, ZFP36, ZKSCAN7, ZMIZ2, ZNF215, ZNF267, ZNF462, ZNF516, ZNF697, ZNF710, ZNFX1, ZSWIM6
